Source: Rummagene, which extracts columns of genes from supplementary tables. Genes are given as human symbols even where the study used another organism, and not in the table's order.

Genes (5): METTL16, ZC3H13, METTL14, WTAP, METTL3
Column: 12935_2022_Article_2452.nxml--Writer
Caption: There are more than **1**  m6A regulators in mRNAsMETTL3METTL14WTAPVIRMA/KIAA1429RBM15/15BZC3H13CBLL1/HAKAIMETTL16

Paper: PMC8800407
